Source: Rummagene, which extracts columns of genes from supplementary tables. Genes are given as human symbols even where the study used another organism, and not in the table's order.

Genes (7): ANAPC10, PIK3CD, JUN, ANAPC4, CXCL12, LCK, CCL4
Column: JVIM-38-530.nxml--DEGs

Paper: PMC10800223
